Paper: PMC12221655
Source: Rummagene, which extracts columns of genes from supplementary tables. Genes are given as human symbols even where the study used another organism, and not in the table's order.

Column: mmc5.pdf-0-Unnamed_1
Genes (24): STAT3 KDM4A KCNMA1 PIK3CA ERCC5 F10 CES2 CNOT7 FEN1 PLAT PIK3CG PTGS1 PLAU PTK6 DHODH KDM4E DHFR FADS1 MAPK14 KDM4D TTR PTGS2 KDM5C PDK1

Column: mmc5.pdf-1-SIRT1
Genes (28): PIN1 NTRK2 TBXAS1 KLKB1 PTK2B GRK6 PIM2 PLK1 LIMK1 F2 NTRK1 GRM5 XDH PIM3 GSTA1 TAAR1 CTSB IKBKB IDH1 EGLN3 MAPK1 GSK3B PIM1 NAT1 PLK4 PARG WDR5 ADORA2A

Column: mmc5.pdf-2-NOS2
Genes (28): CXCR2 VEGFA CHEK1 TMPRSS4 PTPRS CYP1B1 BCAT2 ACLY PRMT1 SLC22A12 PPIA EGFR SLC22A6 TNNI3 CSNK2A1 MIF CA4 KCNK3 DRD4 DUSP3 DBH ADORA1 CDC25B ERBB2 IKBKE IGFBP3 RPS6KA3 KCNK9

Column: mmc5.pdf-3-MPI
Genes (16): DRD2 KDR PPARA VCP CYP1A2 MCL1 ALOX15 MAPK3 ADORA2B GRM4 COMT GPR35 TACR2 CYP2C9 PLK3 AKR1B1
